Paper: PMC8514330
Source: Rummagene, which extracts columns of genes from supplementary tables. Genes are given as human symbols even where the study used another organism, and not in the table's order.

Column: 41379_2021_Article_869.nxml--Gene
Caption: total were judged as suitable for genomic analysis. The average unique coverage depth was **3**  Pathogenic/likely pathogenic variants detected by next-generation sequencingHIST3H3CDKN2A, RP11-145E5.5ANKRD26TP53RB1SMARCA4NOTCH1PREX2PIK3CAPTENFAT1
Genes (10): FAT1, H3-4, NOTCH1, RB1, PTEN, TP53, SMARCA4, PREX2, PIK3CA, ANKRD26

Column: 41379_2021_869_MOESM1_ESM.xlsx-Sheet1-Supplementary_Table_1_Targeted-capture_sequencing_for_523_cancer-related_genes_on_NextSeq_System
Caption: sequencing of 523 cancer-related genes was performed using the NextSeq System (Illumina) (Supplementary Table **1**)  Supplementary Table 1
Genes (50): BCL6, APC, BCOR, ALK, BAP1, AURKA, ARID1A, AURKB, ARID5B, BCL2L11, ARID2, AXIN2, B2M, AXL, ARAF, ARID1B, ALOX12B, BCL2L1, BCL2L2, BBC3, ATM, ACVR1B, BMPR1A, AKT2, ARFRP1, ASXL2, BCL2, BARD1, ABL2, AR, BRCA2, BIRC3, AXIN1, BCL10, BLM, AKT3, BRAF, BRD4, ABL1, ATR, ANKRD26, BRIP1, BCORL1, AKT1, ANKRD11, ATRX, BCR, ASXL1, ACVR1, BRCA1

Column: 41379_2021_869_MOESM1_ESM.xlsx-Sheet1-Unnamed_1
Caption: sequencing of 523 cancer-related genes was performed using the NextSeq System (Illumina) (Supplementary Table **1**)  Supplementary Table 1
Genes (50): CD74, BTG1, CD276, CXCR4, CSNK1A1, CHEK1, CHD2, CCND2, CEBPA, CTNNB1, CALR, DAXX, CRKL, CD79A, CDK8, CHD4, CCND3, CBL, CUL3, CDKN2C, CTCF, CDK12, CUX1, CDKN1B, CASP8, CSF1R, CTLA4, EMSY, CDK4, CTNNA1, CDKN1A, CCNE1, CYLD, CDKN2B, CHEK2, CDK6, CDC73, CDKN2A, CIC, BTK, CARD11, CDH1, CBFB, CRLF2, CENPA, CCND1, CD79B, CD274, CSF3R, CREBBP

Column: 41379_2021_869_MOESM1_ESM.xlsx-Sheet1-Unnamed_2
Caption: sequencing of 523 cancer-related genes was performed using the NextSeq System (Illumina) (Supplementary Table **1**)  Supplementary Table 1
Genes (50): ERCC4, DDX41, ERBB4, DCUN1D1, ERG, ABRAXAS1, ERCC5, DIS3, EIF1AX, ERCC2, EGFL7, ETV1, EIF4E, EGFR, ETV5, DNMT1, ERRFI1, EPHB1, E2F3, EIF4A2, EPHA7, TENT5C, EZH2, ERBB2, EED, EPHA5, DHX15, DNMT3B, FANCE, EWSR1, ERCC3, EP300, FANCD2, EML4, DOT1L, FANCA, DDR2, DNAJB1, ETS1, ERCC1, ESR1, AMER1, ETV6, ERBB3, DNMT3A, FANCC, DICER1, EPCAM, EPHA3, ETV4

Column: 41379_2021_869_MOESM1_ESM.xlsx-Sheet1-Unnamed_3
Caption: sequencing of 523 cancer-related genes was performed using the NextSeq System (Illumina) (Supplementary Table **1**)  Supplementary Table 1
Genes (50): GATA2, GNAQ, FGF10, FRS2, FGF6, FGF4, FGF7, FGF9, FOXL2, FGFR2, FGF14, FGF3, FOXP1, GATA1, FANCF, GEN1, FANCI, FLT4, FOXO1, FANCG, FGFR3, FAS, FGF8, FAT1, FGF19, FGF1, GABRA6, FLI1, GNA13, FOXA1, GLI1, GNAS, GATA3, FANCL, GNA11, GID4, FGF5, FGF2, FLCN, FUBP1, FGF23, FLT3, FYN, FGFR1, FLT1, GATA4, FH, FBXW7, FGFR4, GATA6

Column: 41379_2021_869_MOESM1_ESM.xlsx-Sheet1-Unnamed_4
Caption: sequencing of 523 cancer-related genes was performed using the NextSeq System (Illumina) (Supplementary Table **1**)  Supplementary Table 1
Genes (50): H3-3B, HLA-C, INPP4A, H3C4, INHA, GPS2, INHBA, HNF1A, ID3, H3C8, H3C7, H3C3, H3C10, H2BC5, HOXB13, ICOSLG, IDH2, IL10, ADGRA2, H3C15, HNRNPK, IGF2, IGF1R, IL7R, GREM1, HSP90AA1, IKZF1, H3C2, HSD3B1, IDH1, H3C1, H1-2, H3C6, HRAS, GRM3, GRIN2A, H3C11, GSK3B, HGF, H3C14, HLA-B, H3-3A, H3-5, IFNGR1, HLA-A, IKBKE, H3C13, H3-4, H3C12, IGF1

Column: 41379_2021_869_MOESM1_ESM.xlsx-Sheet1-Unnamed_5
Caption: sequencing of 523 cancer-related genes was performed using the NextSeq System (Illumina) (Supplementary Table **1**)  Supplementary Table 1
Genes (50): KLHL6, MALT1, KDR, IRF2, MAP3K1, KLF4, LRP1B, MAGI2, MDM2, MAP2K1, IRS2, LMO1, KDM5A, KEL, JAK2, JUN, MAP3K14, LATS2, JAK3, LYN, LATS1, MAP3K13, MDM4, MAP2K4, KAT6A, LAMP1, MAPK1, KIT, LZTR1, KIF5B, KDM5C, MAPK3, JAK1, INSR, MED12, KRAS, KMT2B, IRF4, MAX, KDM6A, INPP4B, MAP2K2, MAP3K4, KMT2D, KEAP1, KMT2C, MCL1, MEF2B, IRS1, MDC1

Column: 41379_2021_869_MOESM1_ESM.xlsx-Sheet1-Unnamed_6
Caption: sequencing of 523 cancer-related genes was performed using the NextSeq System (Illumina) (Supplementary Table **1**)  Supplementary Table 1
Genes (50): PALB2, MYCN, PAK3, NUTM1, KMT2A, NEGR1, NF1, NFE2L2, NKX2-1, NF2, NTRK3, MYCL, PAK5, PAK1, MYD88, MTOR, NFKBIA, NUP93, MET, MRE11, NCOA3, MLH1, MSH3, MLLT3, MITF, NBN, NAB2, NSD1, NTRK1, NOTCH2, NOTCH3, MSH6, MYB, MST1R, NCOR1, MST1, NPM1, MYC, NTRK2, NOTCH4, NRAS, MGA, NOTCH1, NKX3-1, MPL, MUTYH, MSH2, MEN1, NRG1, MYOD1

Column: 41379_2021_869_MOESM1_ESM.xlsx-Sheet1-Unnamed_7
Caption: sequencing of 523 cancer-related genes was performed using the NextSeq System (Illumina) (Supplementary Table **1**)  Supplementary Table 1
Genes (50): PTPN11, PIK3C2B, PAX3, PPARG, PDGFRB, POLD1, PIK3C2G, PAX5, PIK3CA, PIK3C3, PAX8, PHOX2B, PREX2, PLCG2, PBRM1, PRKN, PMAIP1, PRKAR1A, PIK3R3, POLE, PDCD1, PMS1, PIK3R2, PDPK1, PPP6C, PTEN, PTCH1, PHF6, PIM1, PDCD1LG2, PRKDC, PRDM1, PPP2R2A, PGR, PIK3CG, PIK3CD, PPM1D, PNRC1, PIK3R1, PRSS8, PIK3CB, PLK2, PRKCI, PTPRD, PARP1, PMS2, PPP2R1A, PDGFRA, PDK1, PAX7

Column: 41379_2021_869_MOESM1_ESM.xlsx-Sheet1-Unnamed_8
Caption: sequencing of 523 cancer-related genes was performed using the NextSeq System (Illumina) (Supplementary Table **1**)  Supplementary Table 1
Genes (50): SDHD, REL, SMAD2, RPS6KB1, RYBP, SH2D1A, SDHB, SDHAF2, SETD2, RHOA, SHQ1, RAC1, RAD54L, RASA1, RICTOR, RUNX1, RIT1, RAD52, RAD51B, RAF1, PTPRT, RPS6KA4, RANBP2, RAD51, RAB35, SDHA, RET, SLX4, RECQL4, RPTOR, RNF43, PTPRS, SDHC, RAD21, RAD51C, SH2B3, SETBP1, SLIT2, RB1, COP1, RAD50, RAD51D, RHEB, QKI, RARA, RPS6KB2, RBM10, ROS1, SF3B1, RUNX1T1

Column: 41379_2021_869_MOESM1_ESM.xlsx-Sheet1-Unnamed_9
Caption: sequencing of 523 cancer-related genes was performed using the NextSeq System (Illumina) (Supplementary Table **1**)  Supplementary Table 1
Genes (49): SRC, STK11, SYK, TOP1, SOCS1, TOP2A, SUZ12, STAT3, TMPRSS2, SMAD4, ELOC, SRSF2, TNFRSF14, SUFU, TFE3, SMO, TGFBR2, TFRC, STAT4, SOX10, SPTA1, STK40, TERT, SMARCD1, TET2, SOX17, SMC3, TGFBR1, TET1, SMARCB1, SMARCA4, SPOP, SOX2, TNFAIP3, SNCAIP, STAT5B, TP53, STAT5A, SMC1A, TAF1, SMAD3, TMEM127, SPEN, SOX9, STAG2, TCF3, TBX3, TCF7L2, STAG1

Column: 41379_2021_869_MOESM1_ESM.xlsx-Sheet1-Unnamed_10
Caption: sequencing of 523 cancer-related genes was performed using the NextSeq System (Illumina) (Supplementary Table **1**)  Supplementary Table 1
Genes (23): XIAP, ZFHX3, XPO1, TRAF2, ZBTB2, TP63, VTCN1, VEGFA, TSC1, ZBTB7A, CCN6, TSC2, VHL, TSHR, XRCC2, U2AF1, YAP1, WT1, ZNF703, YES1, ZRSR2, ZNF217, TRAF7
